Paper: PMC10014334
Source: Rummagene, which extracts columns of genes from supplementary tables. Genes are given as human symbols even where the study used another organism, and not in the table's order.

Column: main.nxml--Genes
Caption: (Applied Biosystems, Waltham, MA). Each reaction was performed in duplicate. Primers are listed in **Table 1**  Primers for qRT-PCR assayHMBSRPL1TBPCLDN1CLDN2TJP1ZO2OCLNLGR5SOX9CHGAMUC2LYZIL1BTNFAIFNGIL10CNR1FAAHNAPEPLD
Genes (19): CLDN2, TNF, HMBS, NAPEPLD, TJP2, FAAH, LGR5, CNR1, IL10, TBP, IL1B, TJP1, IFNG, LYZ, CHGA, CLDN1, SOX9, OCLN, MUC2
